Paper: PMC4485438
Gene lists read by software from the paper's tables and supplementary files (Rummagene). Names were converted to human gene symbols, whatever the organism studied; row order is not kept.

Column: v1.xml-Table_2-Gene
Genes (8): HPRT1, GRIA1, DLGAP1, GRIA3, GRIA2, PGK1, GRIA4, B2M
